Source: Rummagene, which extracts columns of genes from supplementary tables. Genes are given as human symbols even where the study used another organism, and not in the table's order.

Genes (7): ATG16L1 IRGM LRRK2 MTMR3 NOD2 PTPN2 ULK1
Column: 44307_2024_Article_21.nxml-Table_1-Susceptibility_gene

Paper: PMC11740883
